Paper: PMC12421772
Source: Rummagene, which extracts columns of genes from supplementary tables. Genes are given as human symbols even where the study used another organism, and not in the table's order.

Column: 13059_2025_3764_MOESM6_ESM.xlsx-Sheet1-Unnamed_1
Genes (246): RRM2, SCG3, MYL11, HAND2, FBLN1, DYNLT1, C1QB, HES1, MB, IRF8, CD80, VWF, S100B, CTRB1, HMGB2, TNNI2, CD79A, FLT3, WT1, CD79B, STAT4, IRF1, BMP4, CD22, AQP8, GAD1, IGFBP7, TIMP2, HEPACAM, PGC, KRT8, EOMES, NCAN, BNC1, LTB4R, BLNK, MKI67, HSP90AA1, VCAN, IGL, LTA4H, CD3E, ETS1, SIGLEC1, HES4, ALAS2, CIMIP2B, PRSS3, CAVIN1, CRYBB1, PAX5, IFITM10, SLC34A1, DDC, TNNT3, ACE2, SPEF2, SLC6A9, HES2, GZMB, PTGER4, MEFV, SLA2, RGR, CELA1, COL1A2, HBE1, HBZ, MUC2, ELN, PTN, FAM181A, HP, PDGFRA, PPARG, AVIL, MPL, PMEL, PLD4, MZB1, THBS1, SPARC, C6orf58, APCDD1, SPDEF, TAL1, CLEC4E, SLC1A3, MS4A4A, CD209, AIF1, GNAT2, MYF5, S100P, TNNT2, LYVE1, EPCAM, PDE6D, CPLX2, PLVAP, CLDN4, MYOG, HNF4A, HES5, CFAP58, ZFPM1, RBP1, CYP17A1, TPH1, TTN, MEF2B, AGR2, CDHR4, IL1B, TOP2A, CMKLR1, MUC1, GPC5, KRT17, PLEC, STAR, ELF3, ALOX5AP, IL13RA1, PDE6C, GZMA, LAPTM5, PAX6, COL1A1, FCGBP, GNAT1, SLC5A1, CFTR, ITGA2, GALNT7, SYT1, RHO, KRT19, BGN, APOH, GATA5, VSIR, GADD45G, PLEK, CAVIN2, TMIGD1, DPT, GAD2, LUM, CDH19, MCAM, HBB, UPK1B, MYOD1, GUCA1A, GATA2, MMP2, TYROBP, COL6A3, LPL, SAG, ITPKB, ACTA2, GCG, BEST4, TYR, SLC18A1, CRYAA, FFAR3, PAX7, CD74, CHGA, MYL4, ATP6V1A, RGS5, STYK1, APOB, IL33R, TMED6, SNAP25, DCN, P2RY10, MPZ, CTSS, CCR9, GP1BB, GABRB2, TTR, PITX3, FABP2, CD3D, SOX3, LHX2, SPI1, COL11A1, CENPF, CHGB, MUC5AC, NOTCH3, SPATA18, MYL2, ITGB3, SLC13A1, DSG2, CRABP1, LRAT, GKN2, MYH11, SCARA5, OTX1, ASPN, OTOP2, TCF21, CLU, KIT, CYP26B1, IKBKE, C5AR1, PRSS1, GUCA2A, CD86, COLEC11, PYY, SAXO2, ZEB2, ADGRL4, ATP6V0D2, TNNC2, MGP, DCX, CTSD, LGR5, ATP6V1B1, MMRN1, GUCA1B, CRYAB, DNAH9, PDGFRB, PCNA, PRSS2, COL6A6, DPP4, TFAP2A, ALDOB, AQP4, MYL1

Column: 13059_2025_3764_MOESM35_ESM.xlsx-Sheet1-Unnamed_2
Genes (31): PDGFA, FGF9, EDN3, PECAM1, ESAM, CDH15, CD46, LAMB3, MDK, COL1A1, PYY, CDH5, JAG1, PDGFD, COL4A5, WNT9A, WNT2B, NECTIN1, LAMC2, COL4A1, PTN, WNT5A, MAG, NPPA, LAMB1, GZMA, PDGFB, DSC1, F11R, NEGR1, CDH1

Column: 13059_2025_3764_MOESM35_ESM.xlsx-Sheet1-Unnamed_3
Genes (28): SDC2, NPR1, F11R, PDGFRA, CDH15, JAG1, FZD8, SDC4, FZD7, NOTCH3, FGFR1, GPR83, CDH5, SV2B, DSG2, NECTIN4, ESAM, F2RL1, PECAM1, MAG, NOTCH1, EDNRB, CDH1, NEGR1, NUCLEOLIN, FGFR4, PDGFRB, FZD1
